Gene lists read by software from the paper's tables and supplementary files (Rummagene). Names were converted to human gene symbols, whatever the organism studied; row order is not kept.

Genes (208): ABCA8, ABCF2, ABLIM3, ACACB, ACAD8, ADCY2, ADGRV1, AFF2, AGAP6, AKAP17A, AKAP6, ALPK2, AMOT, APC, ARHGEF17, ARHGEF9, ARID5B, ATP4A, ATXN3, BCL9L, BRIP1, C10orf95, C16orf89, C2orf78, CACNA1E, CARD10, CCP110, CDH16, CECR2, CELF4, CEP120, CEP162, CLTB, CNTNAP4, COL12A1, COL15A1, CR1, CREBBP, CRIP2, CSGALNACT1, CSMD2, CSRNP1, CYP2C19, CYTL1, DBH, DCC, DDX52, DGKD, DNAI1, DYNC2H1, EIF3F, EIF4A2, ELMOD1, ENTR1, ERVW-1, ETV7, FAM186A, FAM193B, FAM47A, FAT3, FBN2, FGF4, FGFRL1, FGL2, FHOD1, FKBP7, FLG, FNDC3A, FNIP1, FREM1, GABRP, GARNL3, GPR142, GREB1L, GRM1, HERC2, HMX2, HOMER1, HOXD12, HS3ST3B1, HSP90AB1, IL6R, IL9R, IRX2, JHY, JMJD7, KANK2, KCTD10, KLHL38, KPLCE, KRT4, KRTAP19-8, KRTAP4-8, KRTAP5-7, LARGE1, LGI4, LMF2, LRRC10B, LRRC43, LRRC9, LTBP4, MADCAM1, MAGEA10, MAN2A1, MAP3K1, MCIDAS, MCMBP, MFSD6L, MMP16, MPDZ, MROH8, MUC16, MUC4, MVB12B, MYH7B, MYO3B, MYO7B, NACA, NCAN, NHERF1, NLGN4X, NPAT, NT5E, NXNL1, OBSCN, OCA2, OR4C16, OR4M2, OR52N1, OR7E24, ORC4, PARP4, PC, PCDH12, PCDHA6, PCDHB6, PCSK5, PDXDC1, PEX6, PHF2, PITPNM1, PLEKHG4B, POU6F2, PPP2R5A, PPP6C, PRKCI, PRKN, PTPRB, PTPRD, RASSF9, RBM39, RFX3, RNF6, RP1L1, RPRD1B, RYR2, S100B, SAMM50, SCARF2, SEH1L, SERPINI2, SGSM3, SH2B2, SIGMAR1, SLC12A2, SLC17A9, SLC1A3, SLC27A3, SLC4A3, SLC9A5, SLITRK4, SLX4IP, SMC6, SNX27, SOX9, SPOUT1, SREBF2, STAB2, SUPT16H, SYNE2, SYNGR1, TAF1A, TBC1D10C, TEKT2, TIMCC, TMEM221, TMPRSS4, TMPRSS5, TRIM4, TRRAP, TTN, UBR4, UCHL3, UNCX, USP9X, UTP14A, VIPR2, VSIG10L, ZDHHC19, ZIC1, ZNF142, ZNF197, ZNF28, ZNF425, ZNF462, ZNF589, ZNF780B, ZNF804B
Column: 13073_2021_926_MOESM5_ESM.xlsx-BoC10C2-CGI_gene

Genes (199): ABCA8, ABCF2, ACACB, ACAD8, ADGRV1, AFF2, AGAP6, AKAP17A, AKAP6, AMOT, ANKLE1, APC, ARHGEF17, ARHGEF9, ARID3A, ARID5B, ASXL1, ATN1, ATP4A, BCL9L, BRIP1, C2orf78, CACNA1E, CARD10, CCP110, CDH16, CECR2, CELF4, CEP120, CEP162, CHFR, CIC, CLTB, CNTNAP4, COL12A1, COL15A1, CR1, CREBBP, CRIP2, CSGALNACT1, CSMD2, CSRNP1, CYP2C19, CYTL1, DBH, DCC, DDX3X, DDX52, DGKD, DNAI1, DYNC2H1, EIF3F, EIF4A2, EIF4G3, ELMOD1, ENTR1, ETV7, FAM186A, FAM193B, FAM216B, FAT3, FBN2, FGF4, FGFRL1, FHOD1, FKBP7, FNDC3A, FREM1, GARNL3, GPR142, GREB1L, GRM1, HERC2, HMX2, HOMER1, HOXD12, HS3ST3B1, HSP90AB1, IL6R, IL9R, IRX2, JHY, KANK2, KCTD10, KIAA0040, KPLCE, KRT4, KRTAP19-8, KRTAP4-7, KRTAP4-8, KRTAP5-3, KRTAP5-7, LARGE1, LGI4, LMF2, LRRC10B, LRRC43, LTBP4, MAN2A1, MAP3K1, MCIDAS, MCMBP, MFSD6L, MMP16, MPDZ, MUC16, MUC4, MVB12B, MYH14, MYH7B, MYO3B, MYO7B, NCAN, NEIL1, NHERF1, NIN, NLGN4X, NPAP1, NPAT, NPY4R, NT5E, OBSCN, OCA2, OR4C16, OR7E24, ORC4, OVCH2, OVGP1, PARP4, PC, PCDH12, PCDHB6, PCSK5, PDXDC1, PEX6, PHF2, PITPNM1, PLEKHG4B, POU6F2, PPP6C, PRB3, PRKCI, PRKN, PRR21, PTPRB, PTPRD, PUM3, RASSF9, RBM39, RFX3, RNF6, RP1L1, RPRD1B, RYR2, S100B, SAMM50, SCARF2, SERPINI2, SGSM3, SIGMAR1, SLC12A2, SLC17A9, SLC1A3, SLC27A3, SLC34A3, SLC4A3, SLC9A5, SLITRK4, SLX4IP, SMC6, SNX27, SOX9, SPOUT1, SREBF2, STAB2, STARD9, SUPT16H, SYNE2, SYNGR1, TAF1A, TBC1D10C, TEKT2, TMPRSS4, TMPRSS5, TRIM4, TRRAP, TYRO3, UNCX, USP9X, VIPR2, ZCCHC8, ZDHHC19, ZIC1, ZNF142, ZNF425, ZNF462, ZNF589, ZNF780B, ZNF804B
Column: 13073_2021_926_MOESM5_ESM.xlsx-BoC10C3-gene

Genes (212): ABCA8, ABCF2, ABLIM3, ACACB, ACAD8, ADCY2, ADGRV1, AFF2, AGAP6, AKAP17A, AKAP6, ALPK2, AMOT, ANKLE1, APC, ARHGEF17, ARHGEF9, ARID3A, ARID5B, ATP4A, BCL9L, BRIP1, C10orf95, C16orf89, C2orf78, CACNA1E, CARD10, CCP110, CDH16, CECR2, CELF4, CEP120, CEP162, CIC, CLTB, CNTNAP4, COL12A1, COL15A1, CR1, CREBBP, CRIP2, CSGALNACT1, CSMD2, CSRNP1, CYP2C19, CYTL1, DBH, DCC, DDX3X, DDX52, DGKD, DNAI1, DYNC2H1, EIF3F, EIF4A2, ELMOD1, ENTR1, ERVW-1, ETV7, FAM186A, FAM193B, FAM216B, FAT3, FBN2, FGF4, FGFRL1, FGL2, FHOD1, FKBP7, FLG, FNDC3A, FNIP1, FREM1, GABRP, GARNL3, GPR142, GREB1L, GRM1, HERC2, HMX2, HOMER1, HOXA3, HOXD12, HS3ST3B1, HSP90AB1, IL6R, IL9R, IRX2, JHY, JMJD7, KANK2, KCTD10, KIAA0040, KLHL38, KPLCE, KRT4, KRTAP19-8, KRTAP4-7, KRTAP4-8, KRTAP5-7, LARGE1, LGI4, LMF2, LRRC10B, LRRC43, LRRC9, LTBP4, MAGEA10, MAN2A1, MAP3K1, MCIDAS, MCMBP, MFSD6L, MMP16, MPDZ, MROH8, MUC16, MUC4, MVB12B, MYH7B, MYO3B, MYO7B, NCAN, NHERF1, NLGN4X, NPAP1, NPAT, NT5E, NXNL1, OBSCN, OCA2, OR4C16, OR4M2, OR52N1, OR7E24, ORC4, PARP4, PC, PCDH12, PCDHA6, PCDHB6, PCSK5, PDXDC1, PEX6, PHF2, PITPNM1, PLEKHG4B, POU6F2, PPP2R5A, PPP6C, PRKCI, PRKN, PRR21, PTPRB, PTPRD, RASSF9, RBM39, RFX3, RNF6, RP1L1, RPRD1B, RYR2, S100B, SAMM50, SARM1, SCARF2, SERPINI2, SGSM3, SIGMAR1, SLC12A2, SLC17A9, SLC1A3, SLC27A3, SLC4A3, SLC9A5, SLITRK4, SLX4IP, SMC6, SNX27, SOX9, SPOUT1, SREBF2, STAB2, SUPT16H, SYNE2, SYNGR1, TAF1A, TBC1D10C, TEKT2, TIMCC, TMEM221, TMPRSS4, TMPRSS5, TRIM4, TRRAP, TTN, UCHL3, UNCX, USP9X, UTP14A, VIPR2, VSIG10L, ZCCHC8, ZDHHC19, ZIC1, ZNF142, ZNF197, ZNF425, ZNF462, ZNF589, ZNF780B, ZNF804B
Column: 13073_2021_926_MOESM5_ESM.xlsx-BoC10C3-CGI_gene

Genes (196): ABCA8, ABCF2, ACACB, ACAD8, ADGRV1, AFF2, AGAP6, AKAP17A, AKAP6, AMOT, APC, ARHGEF17, ARHGEF9, ARID5B, ASXL1, ATN1, ATP4A, ATXN3, BCL9L, BRIP1, C2orf78, CACNA1E, CARD10, CCP110, CDH16, CECR2, CEL, CELF4, CEP120, CEP162, CHFR, CLTB, CNTNAP4, COL12A1, COL15A1, CR1, CREBBP, CRIP2, CSGALNACT1, CSMD2, CSRNP1, CYP2C19, CYTL1, DBH, DCC, DDX3X, DDX52, DGKD, DNAI1, DYNC2H1, EIF3F, EIF4A2, EIF4G3, ELMOD1, ENTR1, ETV7, FAM186A, FAM193B, FAT3, FBN2, FGF4, FGFRL1, FHOD1, FKBP7, FNDC3A, FREM1, GARNL3, GPR142, GREB1L, GRM1, HERC2, HMX2, HOMER1, HOXD12, HS3ST3B1, HSP90AB1, IL6R, IL9R, IRX2, JHY, KANK2, KCNN3, KCTD10, KIAA0040, KIAA1143, KPLCE, KRT4, KRTAP19-8, KRTAP4-8, KRTAP5-10, LARGE1, LGI4, LMF2, LRRC10B, LRRC43, LTBP4, MAN2A1, MAP3K1, MATR3, MCIDAS, MCMBP, MFSD6L, MMP16, MPDZ, MUC16, MUC4, MVB12B, MYH14, MYH7B, MYO3B, MYO7B, NCAN, NEIL1, NHERF1, NIN, NLGN4X, NOTCH3, NPAT, NPY4R, NT5E, OBSCN, OCA2, OR4C16, OR7E24, ORC4, OVCH2, OVGP1, PARP4, PAX1, PC, PCDH12, PCDHB6, PCSK5, PDXDC1, PEX6, PHF2, PITPNM1, PLEKHG4B, POU6F2, PPP6C, PRB3, PRKCI, PRKN, PTPRB, PTPRD, PUM3, RASSF9, RBM39, RFX3, RNF6, RP1L1, RYR2, S100B, SAMM50, SERPINI2, SGSM3, SH2B2, SIGMAR1, SLC12A2, SLC17A9, SLC1A3, SLC27A3, SLC34A3, SLC4A3, SLC9A5, SLITRK4, SLX4IP, SMC6, SNX27, SOX9, SPOUT1, SREBF2, STAB2, SUPT16H, SYNE2, SYNGR1, TAF1A, TBC1D10C, TEKT2, TMPRSS4, TMPRSS5, TRIM4, TRRAP, TYRO3, UNCX, USP9X, VIPR2, ZCCHC8, ZDHHC19, ZIC1, ZNF142, ZNF425, ZNF462, ZNF589, ZNF780B, ZNF804B
Column: 13073_2021_926_MOESM5_ESM.xlsx-BoC10C4-gene

Genes (208): ABCA8, ABCF2, ABLIM3, ACACB, ACAD8, ADCY2, ADGRV1, AFF2, AGAP6, AKAP17A, AKAP6, ALPK2, AMOT, APC, ARHGEF17, ARHGEF9, ARID5B, ATP4A, ATXN3, BCL9L, BRIP1, C10orf95, C16orf89, C2orf78, CACNA1E, CARD10, CCP110, CDH16, CECR2, CEL, CELF4, CEP120, CEP162, CLTB, CNTNAP4, COL12A1, COL15A1, CR1, CREBBP, CRIP2, CSGALNACT1, CSMD2, CSRNP1, CYP2C19, CYTL1, DBH, DCC, DDX3X, DDX52, DGKD, DNAI1, DYNC2H1, EIF3F, EIF4A2, ELMOD1, ENTR1, ERVW-1, ETV7, FAM186A, FAM193B, FAT3, FBN2, FGF4, FGFRL1, FGL2, FHOD1, FKBP7, FLG, FNDC3A, FNIP1, FREM1, GABRP, GARNL3, GPR142, GREB1L, GRM1, HERC2, HMX2, HOMER1, HOXD12, HS3ST3B1, HSP90AB1, IL6R, IL9R, IRX2, JHY, JMJD7, KANK2, KCNN3, KCTD10, KIAA0040, KIAA1143, KLHL38, KPLCE, KRT4, KRTAP19-8, KRTAP4-8, LARGE1, LGI4, LMF2, LRRC10B, LRRC43, LRRC9, LTBP4, MAGEA10, MAN2A1, MAP3K1, MCIDAS, MCMBP, MFSD6L, MMP16, MPDZ, MROH8, MUC16, MUC4, MVB12B, MYH7B, MYO3B, MYO7B, NCAN, NHERF1, NLGN4X, NOTCH3, NPAT, NT5E, NXNL1, OBSCN, OCA2, OR4C16, OR4M2, OR52N1, OR7E24, ORC4, PARP4, PAX1, PC, PCDH12, PCDHA6, PCDHB6, PCSK5, PDXDC1, PEX6, PHF2, PITPNM1, PLEKHG4B, POU6F2, PPP2R5A, PPP6C, PRKCI, PRKN, PTPRB, PTPRD, RASSF9, RBM39, RFX3, RNF6, RP1L1, RYR2, S100B, SAMM50, SERPINI2, SGSM3, SH2B2, SIGMAR1, SLC12A2, SLC17A9, SLC1A3, SLC27A3, SLC4A3, SLC9A5, SLITRK4, SLX4IP, SMC6, SNX27, SOX9, SPOUT1, SREBF2, STAB2, SUPT16H, SYNE2, SYNGR1, TAF1A, TBC1D10C, TEKT2, TIMCC, TMEM221, TMPRSS4, TMPRSS5, TRIM4, TRRAP, TTN, UCHL3, UNCX, USP9X, UTP14A, VIPR2, VSIG10L, ZCCHC8, ZDHHC19, ZIC1, ZNF142, ZNF197, ZNF425, ZNF462, ZNF589, ZNF626, ZNF780B, ZNF804B
Column: 13073_2021_926_MOESM5_ESM.xlsx-BoC10C4-CGI_gene

Genes (66): ABCA8, ACACB, AGAP6, AKAP17A, ASXL1, BRIP1, CCP110, CR1, CREBBP, CSGALNACT1, CYP2C19, DCC, DGKD, DNAI1, DNAJC30, EIF4G3, ELMOD1, ENTR1, FGF4, FHOD1, FIZ1, GARNL3, HMX2, HOXD12, HSP90AB1, IRX2, KLRF1, LGI4, LMF2, MVB12B, MYH7B, NCAN, NHERF1, NLGN2, NLGN4X, NPIPB5, NPR1, NT5E, OR4C16, OR7E24, PARP4, PCDH20, PITPNM1, POMGNT2, POU6F2, PPP6C, PRKCI, PTPRB, RASSF9, RPRD1B, SERPINI2, SLC12A2, SLC4A3, SLC9A5, SLITRK4, SLX4IP, TEKT2, TRIM4, UNCX, USP9X, ZDHHC19, ZIC1, ZNF142, ZNF462, ZNF589, ZNF746
Column: 13073_2021_926_MOESM5_ESM.xlsx-BoC10C14-gene

Genes (70): ABCA8, ACACB, AGAP6, AKAP17A, ALPK2, BRIP1, CCP110, CR1, CREBBP, CSGALNACT1, CYP2C19, DCC, DGKD, DNAI1, DNAJC30, ELMOD1, ENTR1, FGF4, FHOD1, FIZ1, FLG, GARNL3, HMX2, HOXD12, HSP90AB1, IRX2, KLRF1, LGI4, LMF2, MVB12B, MYH7B, NCAN, NHERF1, NLGN2, NLGN4X, NPR1, NT5E, OR4C16, OR4M2, OR7E24, PARP4, PCDH20, PCDHA6, PITPNM1, POMGNT2, POU6F2, PPP2R5A, PPP6C, PRKCI, PTPRB, RASSF9, RPRD1B, SEH1L, SERPINI2, SLC12A2, SLC4A3, SLC9A5, SLITRK4, SLX4IP, TEKT2, TRIM4, UCHL3, UNCX, USP9X, ZDHHC19, ZIC1, ZNF142, ZNF462, ZNF589, ZNF746
Column: 13073_2021_926_MOESM5_ESM.xlsx-BoC10C14-CGI_gene

Genes (220): ABCA9, ABCB4, ACE2, ACSBG2, ACTN4, ACVRL1, ADGRL3, AFF3, ALG10B, ANK3, ANKRD33, AOX1, ATN1, ATP2A3, ATP8B4, ATXN1, B3GAT1, B3GAT3, BCAS4, BCORL1, BIRC6, BTNL2, BTNL9, C10orf71, C19orf47, CACNA1C, CARMIL3, CASC3, CCDC80, CDH13, CELSR1, CHST13, CHST7, CLCN5, CLEC9A, COL3A1, COL4A2, COL5A3, CPSF2, CTTNBP2, CYP17A1, CYP7B1, D2HGDH, DDX54, DHDH, DNAAF9, DNAH10, DNAH14, DNAJC16, DNLZ, DPEP1, DSG1, ENPP4, ERBIN, ERN1, ERV3-1, FAM177B, FAM186A, FAM20C, FAM216B, FANCM, FBN2, FBXO4, FCRL5, FGF5, FLNB, FOXR1, FREM1, FREM3, FRMPD4, FTMT, GABPB2, GFAP, GKN2, GOLGA6L2, GOLGA6L6, GPR26, GPRIN1, GRIK4, GSDMC, GUF1, HECTD4, HELB, HFM1, HNRNPUL1, HPSE2, HYDIN, IFNA4, IRX3, ITGAE, KCNN3, KCTD1, KIAA0040, KLRB1, KRR1, KRT13, KRT4, KRTAP4-3, KRTAP4-8, KRTAP5-7, LCT, LGR5, LIMCH1, LIN9, LOXHD1, LRTM3, MADD, MAPDA, MARCHF1, MKKS, MLF1, MMP16, MPP2, MROH2A, MRPL58, MUC22, MUC4, MYO1G, MYO9A, MYO9B, NALCN, NECAB1, NKAIN3, NRXN1, NTSR2, NXPE1, OBSCN, OLFML3, OPN1MW2, OR13C9, OR2L13, OR4S1, OR51E2, OR8J1, OTOA, OVCH2, PAPSS2, PATE1, PCDHB6, PCGF2, PCSK5, PDZD2, PHRF1, PIK3C2G, PIK3CA, PKHD1, PLCE1, PLCH2, PLSCR2, PPIP5K1, PPY, PRR12, PRR21, PRRC2B, PRRX1, PTCHD4, PWWP3B, QSOX2, RAD21, RASGEF1B, RASSF6, RB1CC1, REC8, REL, RGS21, RGS22, RGS3, RHBG, RNF187, RNF212, RP1L1, RYR2, SAGE1, SAMHD1, SDK2, SEC14L5, SGIP1, SHANK1, SIK3, SKI, SLC38A4, SMYD2, SPHKAP, SPMAP1, SPRING1, SUN1, SVIL, SYNE1, SYNRG, TAOK2, TBCD, TBK1, TBX6, TCF7L2, TECRL, TFE3, TGIF1, TMEM222, TOP2A, TP53, TRAF2, TSGA10, TUBGCP6, TYR, TYRO3, UBR3, UNC80, USH2A, USP48, UTP20, VANGL1, WDFY3, WDR59, YEATS2, ZDHHC13, ZFPM1, ZNF264, ZNF319, ZNF469, ZNF608
Column: 13073_2021_926_MOESM5_ESM.xlsx-BoC20K2-gene

Genes (233): ABCA9, ABCB4, ACE2, ACSBG2, ACTN4, ACVRL1, ADAD2, ADGRL3, AFF3, ALG10B, ANK3, ANKRD33, AOX1, AP2M1, APC, ATN1, ATP2A3, ATP8B4, ATXN1, B3GAT1, B3GAT3, BCAS4, BCORL1, BIRC6, BTNL2, BTNL9, C10orf71, C19orf47, CACNA1C, CARD8, CARMIL3, CASC3, CCDC80, CDH13, CELSR1, CHRNA1, CHST13, CHST7, CLCN5, CLEC9A, COL3A1, COL4A2, COL5A3, CPSF2, CTTNBP2, CYP17A1, CYP2A7, CYP7B1, D2HGDH, DDX54, DHDH, DNAAF9, DNAH10, DNAJC16, DNLZ, DPEP1, DSG1, ELFN2, ENPP4, ERBIN, ERN1, ERV3-1, F11, FAM177B, FAM186A, FAM20A, FAM20C, FAM216B, FANCM, FBN2, FBXO4, FCRL5, FGF5, FLNB, FOXR1, FREM1, FREM3, FRMPD4, FTMT, GABPB2, GFAP, GKN2, GOLGA6L2, GOLGA6L6, GPR26, GPRIN1, GRIK4, GSDMC, GUF1, HECTD4, HELB, HFM1, HNRNPUL1, HPSE2, IFNA4, IRX3, ITGAE, KCNN3, KCTD1, KLK9, KLRB1, KRR1, KRT13, KRT4, KRTAP4-3, KRTAP4-8, KRTAP5-7, LAMA1, LCT, LGR5, LIMCH1, LIN9, LRRC70, LRTM3, MADCAM1, MADD, MAPDA, MARCHF1, MKKS, MLF1, MPP2, MROH2A, MROH8, MRPL58, MUC22, MUC4, MYO1G, MYO9A, MYO9B, NALCN, NECAB1, NKAIN3, NR2F1, NRXN1, NTSR2, NUDT14, NXPE1, OBSCN, OLFML3, OPN1MW2, OR13C9, OR2L13, OR4S1, OR51E2, OR8J1, OTOA, PAPSS2, PATE1, PCDHA10, PCDHB6, PCGF2, PCSK5, PDZD2, PELO, PHRF1, PIK3C2G, PIK3CA, PKHD1, PLCE1, PLCH2, PLSCR2, PMP2, PON3, PPIP5K1, PPY, PRB2, PRR12, PRR21, PRRC2B, PRRX1, PTCHD4, PWWP3B, QSOX2, RAD21, RASGEF1B, RB1CC1, REC8, REL, RGS21, RGS22, RGS3, RHBG, RNF187, RNF212, RP1L1, RYR2, SAGE1, SAMHD1, SEC14L5, SGIP1, SHANK1, SIK3, SKI, SLC38A4, SMYD2, SPHKAP, SPMAP1, SPRING1, SUN1, SVIL, SYNE1, SYNRG, TBCD, TBK1, TBX6, TECRL, TFE3, TGIF1, TMEM222, TOP2A, TP53, TRAF2, TSGA10, TTN, TUBGCP6, TYR, UBR3, UNC80, USH2A, USP48, UTP20, VANGL1, WDFY3, WDR59, WDR86, YEATS2, ZDHHC13, ZFPM1, ZNF229, ZNF264, ZNF319, ZNF469, ZNF608
Column: 13073_2021_926_MOESM5_ESM.xlsx-BoC20K2-CGI_gene

Genes (219): ABCA9, ABCB4, ACE2, ACSBG2, ACTN4, ACVRL1, ADGRL3, AFF3, ALG10B, ANK3, ANKRD33, AOX1, ATN1, ATP2A3, ATP8B4, ATXN1, B3GAT1, B3GAT3, BCAS4, BCORL1, BIRC6, BTNL2, BTNL9, C10orf71, C19orf47, CACNA1C, CARMIL3, CASC3, CCDC80, CDH13, CELSR1, CHST13, CHST7, CLCN5, CLEC9A, COL3A1, COL4A2, COL5A3, CPSF2, CTTNBP2, CYP17A1, CYP7B1, D2HGDH, DDX54, DHDH, DNAAF9, DNAH10, DNAH14, DNLZ, DPEP1, DSG1, ENPP4, ERBIN, ERV3-1, FAM177B, FAM20C, FAM216B, FANCM, FBN2, FBXO4, FCRL5, FGF5, FLNB, FOXR1, FREM1, FREM3, FRMPD4, FTMT, GABPB2, GFAP, GKN2, GOLGA6L2, GPR26, GPRIN1, GRIK4, GRXCR2, GSDMC, GUF1, HELB, HFM1, HNRNPUL1, HPSE2, HYDIN, IFNA4, INTS4, IRX3, ITGAE, KCNN3, KCTD1, KIAA0040, KLRB1, KRR1, KRT13, KRT4, KRTAP4-3, KRTAP4-8, KRTAP5-7, KTN1, LCT, LGR5, LIMCH1, LIN9, LOXHD1, LRP4, LRTM3, MADD, MAPDA, MARCHF1, MID1, MKKS, MLF1, MMP16, MPP2, MROH2A, MUC22, MUC4, MYO1G, MYO9A, MYO9B, NALCN, NECAB1, NKAIN3, NRXN1, NTSR2, NUP98, NXPE1, OBSCN, OLFML3, OPN1MW2, OR13C9, OR2L13, OR4S1, OR51E2, OR8J1, OTOA, OVCH2, PATE1, PCDHB6, PCGF2, PCSK5, PDZD2, PHRF1, PIK3C2G, PIK3CA, PKHD1, PLCE1, PLCH2, PLSCR2, PPIP5K1, PPY, PRR12, PRRC2B, PRRX1, PTCHD4, PWWP3B, QSOX2, RASGEF1B, RASSF6, RB1CC1, REC8, REL, RGS21, RGS22, RGS3, RHBG, RNF187, RNF212, RP1L1, RYR2, SAGE1, SAMHD1, SCARF2, SDK2, SEC14L5, SGIP1, SH3RF1, SHANK1, SIK3, SKI, SLC38A4, SMYD2, SPHKAP, SPMAP1, SPRING1, SUN1, SVIL, SYNE1, SYNRG, TAOK2, TBCD, TBK1, TBX6, TCF7L2, TECRL, TFE3, TGIF1, TMEM222, TOP2A, TP53, TRAF2, TSGA10, TUBGCP6, TYR, TYRO3, UBR3, UNC80, USH2A, USP48, UTP20, VANGL1, WDFY3, WDR59, YEATS2, ZDHHC13, ZFPM1, ZNF264, ZNF319, ZNF469, ZNF608
Column: 13073_2021_926_MOESM5_ESM.xlsx-BoC20C1-gene

Genes (231): ABCA9, ABCB4, ACE2, ACSBG2, ACTN4, ACVRL1, ADAD2, ADGRL3, AFF3, ALG10B, ANK3, ANKRD33, AOX1, AP2M1, APC, ATN1, ATP2A3, ATP8B4, ATXN1, B3GAT1, B3GAT3, BCAS4, BCORL1, BIRC6, BTNL2, BTNL9, C10orf71, C19orf47, CACNA1C, CARD8, CARMIL3, CASC3, CCDC80, CDH13, CELSR1, CHRNA1, CHST13, CHST7, CLCN5, CLEC9A, COL3A1, COL4A2, COL5A3, CPSF2, CTTNBP2, CYP17A1, CYP7B1, D2HGDH, DDX54, DHDH, DNAAF9, DNAH10, DNLZ, DPEP1, DSG1, ELFN2, ENPP4, ERBIN, ERV3-1, F11, FAM177B, FAM20C, FAM216B, FANCM, FBN2, FBXO4, FCRL5, FGF5, FLNB, FOXR1, FREM1, FREM3, FRMPD4, FTMT, GABPB2, GFAP, GKN2, GOLGA6L2, GPR26, GPRIN1, GRIK4, GRXCR2, GSDMC, GUF1, HELB, HFM1, HNRNPUL1, HPSE2, IFNA4, INTS4, IRX3, ITGAE, KCNN3, KCTD1, KLK9, KLRB1, KRR1, KRT13, KRT4, KRTAP4-3, KRTAP4-8, KRTAP5-7, KTN1, LAMA1, LCT, LGR5, LIMCH1, LIN9, LRP4, LRRC70, LRTM3, MADCAM1, MADD, MAPDA, MARCHF1, MID1, MKKS, MLF1, MPP2, MROH2A, MROH8, MUC22, MUC4, MYH2, MYO1G, MYO9A, MYO9B, NALCN, NECAB1, NKAIN3, NR2F1, NRXN1, NTSR2, NUDT14, NUP98, NXPE1, OBSCN, OLFML3, OPN1MW2, OR13C9, OR2L13, OR4S1, OR51E2, OR8J1, OTOA, PATE1, PCDHA10, PCDHB6, PCGF2, PCSK5, PDZD2, PELO, PHRF1, PIK3C2G, PIK3CA, PKHD1, PLCE1, PLCH2, PLSCR2, PMP2, PON3, PPIP5K1, PPY, PRB2, PRR12, PRRC2B, PRRX1, PTCHD4, PWWP3B, QSOX2, RASGEF1B, RB1CC1, REC8, REL, RGS21, RGS22, RGS3, RHBG, RNF187, RNF212, RP1L1, RYR2, SAGE1, SAMHD1, SCARF2, SEC14L5, SGIP1, SH3RF1, SHANK1, SIK3, SKI, SLC38A4, SMYD2, SPHKAP, SPMAP1, SPRING1, SUN1, SVIL, SYNE1, SYNRG, TBCD, TBK1, TBX6, TECRL, TFE3, TGIF1, TMEM222, TOP2A, TP53, TRAF2, TSGA10, TTN, TUBGCP6, TYR, UBR3, UNC80, USH2A, USP48, UTP20, VANGL1, WDFY3, WDR59, WDR86, YEATS2, ZDHHC13, ZFPM1, ZNF229, ZNF264, ZNF319, ZNF469, ZNF608
Column: 13073_2021_926_MOESM5_ESM.xlsx-BoC20C1-CGI_gene

Genes (216): ABCA9, ABCB4, ACE2, ACSBG2, ACTN4, ACVRL1, ADGRL3, AFF3, ALG10B, ANK3, ANKRD33, AOX1, ATN1, ATP2A3, ATP8B4, ATXN1, B3GAT1, B3GAT3, BCAS4, BCORL1, BIRC6, BTNL2, BTNL9, C10orf71, C19orf47, CACNA1C, CARMIL3, CASC3, CCDC80, CDH13, CELSR1, CHST13, CHST7, CLCN5, CLEC9A, COL3A1, COL4A2, COL5A3, CPSF2, CTTNBP2, CYP17A1, CYP7B1, D2HGDH, DDX54, DHDH, DNAAF9, DNAH10, DNAH14, DNLZ, DPEP1, DSG1, ENPP4, ERBIN, ERV3-1, FAM177B, FAM20C, FAM216B, FANCM, FBN2, FBXO4, FCRL5, FGF5, FLNB, FOXR1, FREM1, FREM3, FRMPD4, FTMT, GABPB2, GFAP, GKN2, GOLGA6L2, GPR26, GPRIN1, GRIK4, GSDMC, HELB, HFM1, HNRNPUL1, HPSE2, HYDIN, IFNA4, IRX3, ITGAE, KCNN3, KCTD1, KIAA0040, KLRB1, KRR1, KRT13, KRT4, KRT7, KRTAP4-3, KRTAP4-8, KRTAP5-7, KTN1, LCT, LGR5, LIMCH1, LIN9, LOXHD1, LRBA, LRTM3, MADD, MAPDA, MARCHF1, MKKS, MLF1, MMP16, MPP2, MROH2A, MUC22, MUC4, MYO1G, MYO9A, MYO9B, NALCN, NECAB1, NKAIN3, NRXN1, NTSR2, NXPE1, OBSCN, OLFML3, OPN1MW2, OR13C9, OR2L13, OR4S1, OR51E2, OR8J1, OTOA, OVCH2, PATE1, PCDHB6, PCGF2, PCSK5, PDZD2, PHRF1, PIK3C2G, PIK3CA, PKHD1, PLCE1, PLCH2, PLSCR2, PPIP5K1, PPY, PRB3, PRR12, PRRC2B, PRRX1, PTCHD4, PWWP3B, QSOX2, RAD21, RASGEF1B, RASSF6, RB1CC1, REC8, REL, RGS21, RGS22, RGS3, RHBG, RNF187, RNF212, RYR2, SAGE1, SAMHD1, SCARF2, SDK2, SEC14L5, SGIP1, SHANK1, SIK3, SKI, SLC38A4, SMTN, SMYD2, SPHKAP, SPMAP1, SPRING1, SVIL, SYNE1, SYNRG, SZT2, TAOK2, TBCD, TBK1, TBX6, TCF7L2, TECRL, TFE3, TGIF1, TMEM222, TOP2A, TP53, TRAF2, TSGA10, TUBGCP6, TYR, TYRO3, UBR3, UNC80, USH2A, USP48, UTP20, VANGL1, WDFY3, WDR59, YEATS2, ZDHHC13, ZFPM1, ZNF264, ZNF319, ZNF469, ZNF608
Column: 13073_2021_926_MOESM5_ESM.xlsx-BoC20C9-gene

Genes (226): ABCA9, ABCB4, ACE2, ACSBG2, ACTN4, ACVRL1, ADAD2, ADGRL3, AFF3, ALG10B, ANK3, ANKRD33, AOX1, AP2M1, APC, ATN1, ATP2A3, ATP8B4, ATXN1, B3GAT1, B3GAT3, BCAS4, BCORL1, BIRC6, BTNL2, BTNL9, C10orf71, C19orf47, CACNA1C, CARD8, CARMIL3, CASC3, CCDC80, CDH13, CELSR1, CHRNA1, CHST13, CHST7, CLCN5, CLEC9A, COL3A1, COL4A2, COL5A3, CPSF2, CTTNBP2, CYP17A1, CYP7B1, D2HGDH, DDX54, DHDH, DNAAF9, DNAH10, DNLZ, DPEP1, DSG1, ELFN2, ENPP4, ERBIN, ERV3-1, F11, FAM177B, FAM20C, FAM216B, FANCM, FBN2, FBXO4, FCRL5, FGF5, FLNB, FOXR1, FREM1, FREM3, FRMPD4, FTMT, GABPB2, GFAP, GKN2, GOLGA6L2, GPR26, GPRIN1, GRIK4, GSDMC, HELB, HFM1, HNRNPUL1, HPSE2, IFNA4, IRX3, ITGAE, KCNN3, KCTD1, KLK9, KLRB1, KRR1, KRT13, KRT4, KRT7, KRTAP4-3, KRTAP4-8, KRTAP5-7, KTN1, LAMA1, LCT, LGR5, LIMCH1, LIN9, LRBA, LRRC70, LRTM3, MADCAM1, MADD, MAPDA, MARCHF1, MKKS, MLF1, MPP2, MROH2A, MROH8, MUC22, MUC4, MYO1G, MYO9A, MYO9B, NALCN, NECAB1, NKAIN3, NR2F1, NRXN1, NTSR2, NUDT14, NXPE1, OBSCN, OLFML3, OPN1MW2, OR13C9, OR2L13, OR4S1, OR51E2, OR8J1, OTOA, PATE1, PCDHA10, PCDHB6, PCGF2, PCSK5, PDZD2, PELO, PHRF1, PIK3C2G, PIK3CA, PKHD1, PLCE1, PLCH2, PLSCR2, PMP2, PON3, PPIP5K1, PPY, PRB2, PRR12, PRRC2B, PRRX1, PTCHD4, PWWP3B, QSOX2, RAD21, RASGEF1B, RB1CC1, REC8, REL, RGS21, RGS22, RGS3, RHBG, RNF187, RNF212, RYR2, SAGE1, SAMHD1, SCARF2, SEC14L5, SGIP1, SHANK1, SIK3, SKI, SLC38A4, SMTN, SMYD2, SPHKAP, SPMAP1, SPRING1, SVIL, SYNE1, SYNRG, SZT2, TBCD, TBK1, TBX6, TECRL, TFE3, TGIF1, TMEM222, TOP2A, TP53, TRAF2, TSGA10, TTN, TUBGCP6, TYR, UBR3, UNC80, USH2A, USP48, UTP20, VANGL1, WDFY3, WDR59, WDR86, YEATS2, ZDHHC13, ZFPM1, ZNF229, ZNF264, ZNF319, ZNF469, ZNF608
Column: 13073_2021_926_MOESM5_ESM.xlsx-BoC20C9-CGI_gene

Genes (157): ADAMTS5, AHDC1, ALPP, AMOTL1, ANTXR2, APBB1, APC, APOB, APP, ARL3, ATP11A, ATP4A, ATXN1, BAX, BPIFB4, BRD1, CACNA2D2, CASQ2, CC2D2A, CDIPT, CDR2, CEL, CENPC, CEP120, CFAP221, CFAP36, CFAP46, CFHR3, CGNL1, CLCN1, CMTR2, COL7A1, CPNE3, CPTP, CRMP1, CRYAA, CSMD3, DBR1, DDA1, DDIAS, DMD, DNAH7, DNAI2, DSP, DTYMK, EEPD1, ESPNL, FAM20C, FAM47A, FANCM, FBRSL1, FBXL5, FRK, GCFC2, GGH, GOLGA6L2, GREB1, HIVEP1, HK2, HSPG2, HYDIN, INTS11, INTS4, KANK4, KIAA0040, KIF16B, KMT2C, KRT4, KRT6A, KRTAP4-8, LAMA2, LMTK3, LNP1, LPAR3, LRCH2, LRRC34, MAP2K4, MAT2B, MCIDAS, MEGF9, MMP16, MMP17, MPP2, MRPS30, MTARC2, MTMR14, MUC21, MYC, MYH7, MYO9B, NACA, NCKAP5L, NKX2-4, NMS, NPFFR2, NRDC, NSD1, NUCB2, OVCH2, PCSK5, PDE10A, PITHD1, PKDREJ, PMS1, POLD1, POP4, PPP1R15A, PRDM9, PRG4, PRKCG, PRODH2, PRSS35, PSCA, PTPN7, PTPRD, PTPRM, PXDNL, RASA3, RBM20, RGN, RP1L1, RPLP1, SAMHD1, SANBR, SDHAF4, SEMA5B, SEMA6D, SH3KBP1, SHISA9, SLC25A33, SORL1, SPATA7, SPMIP2, SPMIP9, SRRM2, STAP2, STEAP2, STK31, STK38, SYDE2, SYNE2, SYT16, TECPR1, TRDN, TRIM38, TRNT1, TTLL9, TUBGCP2, TYRO3, UBE2NL, UBXN11, WDCP, WDR90, ZNF208, ZNF536, ZNF708, ZNF729
Column: 13073_2021_926_MOESM5_ESM.xlsx-BoC32K1-gene

Genes (165): ADAMTS5, AHDC1, ALPP, AMOTL1, APBB1, APC, APOB, APP, ARL3, ATP11A, ATP13A2, ATP4A, ATXN1, BAX, BPIFB4, BRD1, CACNA2D2, CASQ2, CC2D2A, CDIPT, CDR2, CEL, CENPC, CEP120, CFAP221, CFAP298, CFAP36, CFAP46, CFHR3, CGNL1, CLCN1, CMTR2, COL7A1, CPNE3, CPTP, CRMP1, CRYAA, CSMD3, DBR1, DDA1, DMD, DNAH10, DNAH7, DNAI2, DSP, DTYMK, EEPD1, FAM184A, FAM20C, FANCM, FBRSL1, FBXL5, FRK, GARIN4, GARIN5B, GCFC2, GGH, GOLGA6L2, GREB1, HEXIM2, HIVEP1, HK2, HSPG2, INTS11, INTS4, KANK4, KLHL38, KRT4, KRT6A, KRTAP4-8, LAMA2, LMTK3, LNP1, LPAR3, LRCH2, LRRC34, LRRK1, LRTM2, MADCAM1, MAP2K4, MAT2B, MATN1, MCIDAS, MEGF9, MMP17, MPP2, MROH8, MRPS30, MTARC2, MTMR14, MUC21, MYC, MYH7, MYO9B, NACA, NCKAP5L, NKTR, NKX2-4, NMS, NPFFR2, NRDC, NSD1, NUCB2, PCSK5, PDE10A, PEX19, PGBD3, PITHD1, PKDREJ, PMS1, POLD1, POP4, PPP1R15A, PRDM9, PRG4, PRKCG, PRODH2, PRSS35, PSCA, PTPN7, PTPRD, PTPRM, PXDNL, RASA3, RBM20, RBM5, RGN, ROBO4, RP1L1, RPLP1, SANBR, SDHAF4, SEMA5B, SEMA6D, SH3KBP1, SHISA9, SLC18A3, SLC25A33, SORL1, SPATA7, SPEF2, SPMIP2, SPMIP9, SRRM2, STAP2, STEAP2, STK38, STPG4, SYDE2, SYNE2, SYT16, TECPR1, THTPA, TRDN, TRIM38, TRNT1, TTLL9, TUBGCP2, UBE2NL, WDCP, WDR90, ZNF536, ZNF571, ZNF708, ZNF729
Column: 13073_2021_926_MOESM5_ESM.xlsx-BoC32K1-CGI_gene

Genes (157): ADAMTS5, AHDC1, ALPP, AMOTL1, ANTXR2, APBB1, APC, APOB, APP, ARL3, ATN1, ATP4A, ATXN1, BAX, BPIFB4, BRD1, CACNA2D2, CC2D2A, CDIPT, CDR2, CEL, CELA1, CENPC, CEP120, CFAP221, CFAP36, CFAP46, CGNL1, CLCN1, CMTR2, COL7A1, CPNE3, CPTP, CRMP1, CRYAA, CSMD3, DBR1, DDA1, DDIAS, DEUP1, DMD, DNAH7, DNAI2, DSP, DTYMK, EEPD1, FAM20C, FAM216B, FAM47A, FANCM, FBRSL1, FBXL5, FRK, GCFC2, GGH, GOLGA6L2, GREB1, GRM1, HIVEP1, HK2, HSPG2, HYDIN, INTS11, INTS4, KANK4, KCNN3, KIAA0040, KIF16B, KRT4, KRT6A, KRTAP4-7, LAMA2, LMTK3, LNP1, LPAR3, LRCH2, LRRC34, MAP2K4, MAT2B, MCIDAS, MEGF9, MMP16, MMP17, MPP2, MRPS30, MTARC2, MTMR14, MUC21, MYC, MYH7, MYO9B, NACA, NCKAP5L, NKX2-4, NMS, NPFFR2, NRDC, NSD1, NUCB2, OVCH2, PCSK5, PDE10A, PITHD1, PKDREJ, PMS1, POLD1, POP4, POU6F2, PPP1R15A, PRDM9, PRG4, PRKCG, PRODH2, PRSS35, PSCA, PTPN7, PTPRD, PTPRM, PXDNL, RASA3, RBM20, RGN, RP1L1, SAMHD1, SANBR, SDHAF4, SEMA5B, SEMA6D, SH3KBP1, SHISA9, SLC25A33, SORL1, SPATA7, SPMIP2, SPMIP9, SRRM2, STAP2, STEAP2, STK31, STK38, SYDE2, SYNE2, SYT16, TECPR1, TRDN, TRIM38, TRNT1, TTLL9, TYRO3, UBE2NL, UBXN11, WDCP, WDR90, ZNF208, ZNF536, ZNF708, ZNF729
Column: 13073_2021_926_MOESM5_ESM.xlsx-BoC32C2-gene

Genes (167): ADAMTS5, AHDC1, ALPP, AMOTL1, APBB1, APC, APOB, APP, ARL3, ATN1, ATP13A2, ATP4A, ATXN1, BAX, BPIFB4, BRD1, CACNA2D2, CC2D2A, CDIPT, CDR2, CEL, CELA1, CENPC, CEP120, CFAP221, CFAP298, CFAP36, CFAP46, CGNL1, CLCN1, CMTR2, COL7A1, CPNE3, CPTP, CRMP1, CRYAA, CSMD3, DBR1, DDA1, DEUP1, DMD, DNAH10, DNAH7, DNAI2, DSP, DTYMK, EEPD1, FAM184A, FAM20C, FAM216B, FANCM, FBRSL1, FBXL5, FRK, GARIN4, GARIN5B, GCFC2, GGH, GOLGA6L2, GREB1, GRM1, HEXIM2, HIVEP1, HK2, HSPG2, INTS11, INTS4, KANK4, KCNN3, KLHL38, KRT4, KRT6A, LAMA2, LMTK3, LNP1, LPAR3, LRCH2, LRRC34, LRRK1, LRTM2, MAP2K4, MAT2B, MATN1, MCIDAS, MEGF9, MMP17, MPP2, MROH8, MRPS30, MTARC2, MTMR14, MUC21, MYC, MYH7, MYO9B, NACA, NCKAP5L, NKTR, NKX2-4, NMS, NPFFR2, NRDC, NSD1, NUCB2, PCSK5, PDE10A, PEX19, PGBD3, PITHD1, PKDREJ, PMS1, POLD1, POP4, POU6F2, PPP1R15A, PPP2R5A, PRDM9, PRG4, PRKCG, PRODH2, PRSS35, PSCA, PTPN7, PTPRD, PTPRM, PXDNL, RASA3, RBM20, RBM5, RGN, ROBO4, RP1L1, SANBR, SDHAF4, SEMA5B, SEMA6D, SH3KBP1, SHISA9, SLC18A3, SLC25A33, SORL1, SPATA7, SPEF2, SPMIP2, SPMIP9, SRRM2, STAP2, STEAP2, STK38, STPG4, SYDE2, SYNE2, SYT16, TECPR1, THTPA, TRDN, TRIM38, TRNT1, TTLL9, UBE2NL, WDCP, WDR90, ZNF208, ZNF536, ZNF571, ZNF708, ZNF729
Column: 13073_2021_926_MOESM5_ESM.xlsx-BoC32C2-CGI_gene

Genes (153): ADAMTS5, AHDC1, ALG10B, ALPP, AMOTL1, APBB1, APC, APOB, APP, ARID3A, ARL3, ATP4A, ATXN1, BAX, BPIFB4, BRD1, CACNA2D2, CC2D2A, CDIPT, CDR2, CEL, CENPC, CEP120, CFAP221, CFAP36, CFAP46, CGNL1, CLCN1, CMTR2, COL7A1, CPNE3, CPTP, CRMP1, CRYAA, CSMD3, DBR1, DDA1, DDIAS, DMBT1, DMD, DNAH7, DNAI2, DSP, DTYMK, EEPD1, FAM20C, FAM47A, FANCM, FBRSL1, FBXL5, FRK, GCFC2, GGH, GOLGA6L2, GREB1, HIVEP1, HK2, HSPG2, HYDIN, INTS4, KANK4, KCNN3, KIAA0040, KIF16B, KRR1, KRT4, KRT6A, KRTAP4-7, KRTAP4-8, LAMA2, LMTK3, LNP1, LPAR3, LRCH2, LRRC34, MAP2K4, MAT2B, MCIDAS, MEGF9, MMP16, MMP17, MPP2, MRPS30, MTARC2, MTMR14, MUC21, MYC, MYH7, MYO9B, NACA, NCKAP5L, NKX2-4, NMS, NPFFR2, NRDC, NSD1, NUCB2, OVCH2, PCSK5, PDE10A, PITHD1, PKDREJ, PMS1, POLD1, PPP1R15A, PRDM9, PRG4, PRKCG, PRODH2, PRSS35, PSCA, PTPN7, PTPRD, PTPRM, RASA3, RBM20, RGN, RIOK1, RP1L1, SAMHD1, SANBR, SCARF2, SDHAF4, SEMA5B, SEMA6D, SH3KBP1, SHISA9, SLC25A33, SPATA7, SPMIP2, SPMIP9, SRRM2, STAP2, STEAP2, STK31, STK38, SYDE2, SYNE2, SYT16, TECPR1, TRIM38, TRNT1, TTLL9, TYRO3, UBE2NL, UBXN11, VDAC3, WDCP, WDR90, ZNF208, ZNF536, ZNF708, ZNF729
Column: 13073_2021_926_MOESM5_ESM.xlsx-BoC32C5-gene

Genes (162): ADAMTS5, AHDC1, ALG10B, ALPP, AMOTL1, APBB1, APC, APOB, APP, ARID3A, ARL3, ATP13A2, ATP4A, ATXN1, BAX, BPIFB4, BRD1, CACNA2D2, CC2D2A, CDIPT, CDR2, CEL, CENPC, CEP120, CFAP221, CFAP298, CFAP36, CFAP46, CGNL1, CLCN1, CMTR2, COL7A1, CPNE3, CPTP, CRMP1, CRYAA, CSMD3, DBR1, DDA1, DMBT1, DMD, DNAH10, DNAH7, DNAI2, DSP, DTYMK, EEPD1, FAM184A, FAM20C, FANCM, FBRSL1, FBXL5, FRK, GARIN4, GARIN5B, GCFC2, GCM2, GGH, GOLGA6L2, GREB1, HEXIM2, HIVEP1, HK2, HSPG2, INTS4, KANK4, KCNN3, KLHL38, KRR1, KRT4, KRT6A, KRTAP4-7, KRTAP4-8, LAMA2, LMTK3, LNP1, LPAR3, LRCH2, LRRC34, LRRK1, LRTM2, MAP2K4, MAT2B, MATN1, MCIDAS, MEGF9, MMP17, MPP2, MROH8, MRPS30, MTARC2, MTMR14, MUC21, MYC, MYH7, MYO9B, NACA, NCKAP5L, NKTR, NKX2-4, NMS, NPFFR2, NRDC, NSD1, NUCB2, PCSK5, PDE10A, PEX19, PGBD3, PITHD1, PKDREJ, PMS1, POLD1, PPP1R15A, PRDM9, PRG4, PRKCG, PRODH2, PRSS35, PSCA, PTPN7, PTPRD, PTPRM, RASA3, RBM20, RBM5, RGN, ROBO4, RP1L1, SANBR, SCARF2, SDHAF4, SEMA5B, SEMA6D, SH3KBP1, SHISA9, SLC18A3, SLC25A33, SPATA7, SPEF2, SPMIP2, SPMIP9, SRRM2, STAP2, STEAP2, STK38, STPG4, SYDE2, SYNE2, SYT16, TECPR1, THTPA, TRIM38, TRNT1, TTLL9, UBE2NL, WDCP, WDR90, ZNF536, ZNF571, ZNF708, ZNF729
Column: 13073_2021_926_MOESM5_ESM.xlsx-BoC32C5-CGI_gene

Genes (149): AHDC1, ALPP, AMOTL1, APBB1, APC, APOB, APP, ARL3, ATP4A, ATXN1, BAX, BPIFB4, BRD1, CACNA2D2, CC2D2A, CDIPT, CDR2, CEL, CENPC, CEP120, CFAP221, CFAP36, CFAP46, CGNL1, CLCN1, CMTR2, COL7A1, CPNE3, CPTP, CRMP1, CRYAA, CSMD3, DBR1, DDA1, DDIAS, DMD, DNAH7, DNAI2, DSP, DTYMK, EEPD1, FAM20C, FAM47A, FANCM, FBRSL1, FBXL5, FRK, GCFC2, GGH, GOLGA6L2, GREB1, HIVEP1, HK2, HSPG2, INTS4, KANK4, KIAA0040, KIF16B, KRT4, KRT6A, KRTAP4-8, LAMA2, LMTK3, LNP1, LPAR3, LRCH2, LRRC34, MAP2K4, MAT2B, MCIDAS, MEGF9, MMP17, MPP2, MRPS30, MTARC2, MTMR14, MYC, MYH7, MYO9B, NACA, NCKAP5L, NKX2-4, NMS, NPFFR2, NRDC, NSD1, NUCB2, NUP98, OVCH2, PCDH15, PCSK5, PITHD1, PKDREJ, PMS1, POLD1, POP4, PPP1R15A, PRB3, PRDM9, PRG4, PRKCG, PRODH2, PRSS35, PSCA, PTPN7, PTPRD, PTPRM, PXDNL, RASA3, RBM20, RGN, RP1L1, SAMHD1, SANBR, SCARF2, SDHAF4, SEC31B, SEMA5B, SEMA6D, SH3KBP1, SHISA9, SLC25A33, SLC6A7, SORL1, SPATA7, SPMIP2, SPMIP9, SRRM2, STAP2, STEAP2, STK31, STK38, SYDE2, SYNE2, SYT16, TECPR1, TRIM38, TRNT1, TTLL9, TYRO3, UBE2NL, UBXN11, USP20, WDCP, WDR90, ZNF208, ZNF536, ZNF708, ZNF729
Column: 13073_2021_926_MOESM5_ESM.xlsx-BoC32C6-gene

Paper: PMC8283888 (part 7 of 14)
